Paper: PMC8301584
Source: Rummagene, which extracts columns of genes from supplementary tables. Genes are given as human symbols even where the study used another organism, and not in the table's order.

Column: CTS-14-1369-s001.docx-0-Gene_Symbol
Caption: in the heat map for total integrated intensity of LDs (Figure 1c and Figure **S1**)  Figure S1‐S4‐Table S1‐S4  Click here for additional data file
Genes (26): ACP5, ALDH18A1, DCAKD, DGAT2, DUT, FBP1, FLT1, G6PC3, HINT1, IP6K1, KSR2, NADK, NEK11, NEK7, PAK5, PEX13, PHYH, PIN1, PPEF1, PTPRO, STK35, TAF1, TAOK3, TNS3, TRRAP, WNK3

Column: CTS-14-1369-s001.docx-1-Gene
Caption: in the heat map for total integrated intensity of LDs (Figure 1c and Figure **S1**)  Figure S1‐S4‐Table S1‐S4  Click here for additional data file
Genes (8): DGAT2, DUT, FLT1, G6PC3, PPA1, SYNJ1, SYNJ2, TRRAP
